Paper: PMC9579319
Gene lists read by software from the paper's tables and supplementary files (Rummagene). Names were converted to human gene symbols, whatever the organism studied; row order is not kept.

Column: Table2.XLSX-Sheet1-CAT
Caption: Click here for additional data file
Genes (223): AAGAB ABCG2 ACHE ACP3 ADIPOR2 ADORA2A ADORA3 ADRA1B ADRB2 AHR AKR1B1 AKT1 ALB ALOX5 ALPI ANG ANXA5 APC APOE APP AQP8 AR ARG1 ARSA ATM ATP6AP2 AXIN2 BAD BAX BCHE BCL2 BCL2L1 BIRC5 C3 C5AR1 CANX CASP1 CASP3 CASP7 CASP8 CASP9 CAV1 CCKAR CCL2 CCN2 CCNB1 CCND1 CCND2 CCNT1 CD40LG CDH1 CDK1 CDK4 CDK6 CDKN1A CES1 CES2 CFLAR CHEK2 CHRM1 CHUK CLDN3 CLDN4 COL1A1 COL3A1 CRLF1 CTNNB1 CTSD CTSL CXCL10 CXCL11 CXCL2 CXCL8 CYCS CYP19A1 CYP1A1 CYP1A2 CYP1B1 CYP3A4 DPP4 DRD2 DUOX2 E2F1 E2F2 EDN1 EFNA1 EGF EGFR EGR1 ELK1 EPO ERBB2 ERBB3 F3 F7 FAF1 FCER2 FLG FOS FXN G6PC1 G6PD GABRA1 GABRA2 GCG GJA1 GRP GSTM1 GSTP1 HAS2 HIF1A HMBS HMGCR HMOX1 HSPA5 HSPB1 ICAM1 IFNG IGF1R IGF2 IGFBP3 IKBKB IKBKG IL10RA IL13RA2 IL18RAP IL1A IL1B IL2RA IL4 IL6R INS INSRR IRF1 ITGB2 ITGB3 IVL JUN KCNH2 KCNJ11 KNG1 LCN2 MAOB MAPK1 MAPK8 MB MCL1 MDK MDM2 MMP1 MMP2 MMP3 MMP9 MPO MS4A2 MYC MYO18A NCF1 NFE2L2 NFKBIA NPEPPS NPS NPSR1 NQO1 NR1I2 NR1I3 ODC1 OSM PARP1 PCOLCE PGA5 PGR PLA2G1B PLAT PLAU PON1 POR PPARA PPARD PPARG PRKCA PRKCB PRSS1 PRSS3 PSMD3 PSME3 PTGS1 PTGS2 RAF1 RASGRF1 RASSF1 RB1 RELA RHO RUNX1T1 RUNX2 RXRA SCN5A SCT SELE SERPINE1 SLC6A2 SLPI SOD1 SORD SPP1 SSTR2 STAT1 TALDO1 TFRC TH THBD TNFAIP6 TOP2A TP53 TRAF2 TRPM2 TXNRD2 TYR VCAM1 VEGFA VIM XIAP
